Paper: PMC3515505
Gene lists read by software from the paper's tables and supplementary files (Rummagene). Names were converted to human gene symbols, whatever the organism studied; row order is not kept.

Column: 1476-4598-11-71-S1.pdf-3-HGNC_symbol
Caption: gastric adenomas over time [25]. Using quantitative PCR (qPCR) we found the expression of miR-**1**  Additional file 1Figure S1. Expression of miR-146a in the gastrin KO mice and in human gastric cancer. In situ hybridization detection of miR-146a expression. (A and B) miR-146a expression was absent in WT fundic mouse tissue, while miR-146a-positive cells (blue nuclei) were detected in the metaplastic fundic tissue from gastrin KO mice. (C and D) miR-146a expression was absent in normal human gastric tissue, while human gastric adenocarcinoma cells stained for miR-146a (blue nuclei). Original magnification x10, Scale bar = 100 μm. (PDF 1343 kb). Figure S2. Survival of gastric cancer patients with low or high tumor miR-146a expression. Kaplan-Meier overall survival curves according to miR-146a level. Although patients whose tumors have high expression of miR-146a seemed to have better survival than those with low expression, it was not significant, p = 0,31 (Mantel-Cox Test). Low expression was defined as those with a relative miR-146a expression below the median expression and high expression had relative expression above median. Figure S3. Relative expression of miR-146a in cell lines. The expression of miR-146a in cells lines determined by qPCR. Gastric cancer cell lines are indicated by red bars. Relative miR-146a expression was determined using TaqMan® MicroRNA Assay hsa-miR-146a according to the manufacturer’s protocol (Applied Biosystems). miR-146a levels were normalized to hsa-miR-191 (Applied Biosystems), which served as an endogenous control. Figure S4. Normal growth of SNU638 cells transfected with miR-146a in cell lines. 2,5 106 SNU638 cells were seeded in 10 cm petri dishes and transfected the following day with 50 nM miR-146a, miCURY miR-146a inhibitor or Ctrl using Lipofectamine 2000 (Invitrogen). The following day the cell were transferred to 24-well plates where the cells were fixed at indicated time points in 4% paraformaldehyde, stained in a 0.1% crystal violet solution, and resuspended in 10% acetic acid. Sample absorbance was measured at 620 nm, and normalized to that of siGlo control transfected cells. Mean ± S.D. n = 4 /day. Figure S5. Expression of the mammalian signalosome 8 subunits (GPS1 and COPS2-8) in SNU638 cells transfected with miR-146a. Alteration in the expression of one subunit has been reported to affect the expression of the others. Using qPCR the expression of the subunits (GPS1 and COPS2-8) was therefore examined in SNU638 cells transfected with miR-146a. Only COPS8 mRNA is a direct target of miR-146a, indicated by open bars. The absence of miR-146a target sites is indicated by closed bars. The expression of COPS8 and COPS2 was reduced following miR-146a transfection. Mean ± S.D. * = p < 0.05, n = 4. COPS8 mRNA is directly targeted by miR-146a, while we assume that the expression of COPS2 is indirectly affected by miR-146a since the mRNA does not contain a miR-146a target site. Figure S6. Up-regulation of miR [...]
Genes (35): AEN, CARD10, COPS8, DDAH1, DNAJC6, FRMD8, HNRNPH3, HYOU1, IRAK1, KRT10, KRTAP2-3, MED1, METTL9, MPHOSPH6, MRS2, MTAP, NIPSNAP3A, PNPO, SDC4, SERPINB9, SERTAD2, SET, SIKE1, SLC10A3, SNRNP27, SPOPL, SRPRB, TAF1D, TENT4B, TIMM17B, TMX1, TOR1A, TRMT6, ZNF275, ZNF738

Column: 1476-4598-11-71-S1.pdf-4-TNS4
Genes (33): AKT2, ARL5A, ASAP1, ATG12, BBX, BZW1, CKAP4, COPS8, DUSP22, EXOSC6, GK5, H3-3B, ICMT, ISG20L2, IVD, KRT10, LIN7C, NMU, NT5DC1, NUAK2, PEX19, PRKCI, SAR1A, SENP2, SET, SIKE1, SNRNP27, SRP72, STMN3, TMX1, TRIM25, VPS54, YES1

Column: 1476-4598-11-71-S1.pdf-5-SUMO2
Genes (34): ACSL3, ANAPC13, ARL5A, C8orf33, CASP2, CSNK1E, DMKN, EDEM3, EGR1, ELAVL1, GRPEL1, H2AC25, HOXC6, LIN7C, LSM12, MED20, MLLT1, NEMP1, PHF5A, PNPO, PRMT6, PTGS1, RHPN2, SDHC, SENP2, SERTAD2, SET, SIK3, SRSF6, SUPT16H, TMEM167A, WDR45B, YWHAB, ZNRF3

Column: 1476-4598-11-71-S1.pdf-6-PMAIP1
Genes (23): BBS10, BZW1, CHMP4B, COPS8, DDX24, EHD1, HDHD2, HMG20A, HNRNPD, HOMER1, KDM2B, KRT80, LIN7C, MCM8, PHKB, PMAIP1, PRELID1, RBM8A, SLC25A14, SLC25A17, TRIM27, TSPYL1, ZMYND19

Column: 1476-4598-11-71-S1.pdf-7-FBXL10
Genes (30): ADAM17, ADGRG6, BGLAP, CNDP2, CRY1, DCAF17, EDF1, EHD1, ERICH1, ERLEC1, JUN, KDM2B, KLHL42, LIMD1, METTL21A, MOB1B, MRPL19, MRPS16, NEDD9, NRAS, PTPN1, RBM8A, RMP64, SET, SMAD3, THUMPD1, TMED3, TOR1A, TPD52, TRNP1

Column: 1476-4598-11-71-S1.pdf-8-NEDD9
Genes (27): ADAM17, DCTPP1, DPY19L4, DUS2, EIF3J, ETF1, FERMT1, GRPEL1, HNRNPD, HNRNPH3, IRAK1, MARCHF5, MLLT6, MRPL19, MTF1, NEDD9, NFATC2IP, PCGF5, PITPNA, PPP2R3A, PRMT3, SUMO2, TARDBP, TOMM34, ZC3HAV1, ZNF146, ZNF275

Column: 1476-4598-11-71-S1.pdf-9-DPY19L4
Genes (24): ATG13, ATG4B, DPY19L4, ERRFI1, FAM8A1, GATD1, GOSR2, GRWD1, HNRNPD, MTREX, NDEL1, PAQR5, POLR2G, PSMG3, PTGS1, RAB36, RTF2, SLC25A14, SQSTM1, TRIT1, UBL3, WWC2, YRDC, ZBTB2

Column: 1476-4598-11-71-S1.pdf-10-NAPB
Genes (30): AIMP1, AMMECR1L, ATP6V1C1, CDK6, CYB5D1, DMAC2, ETS2, GLUD1, HNRNPD, LAMTOR4, LONP2, LRRC14, LRRC57, MTPAP, NAPB, PSMF1, RNF114, RPL27A, RTF2, SECISBP2L, SLC25A17, SSNA1, SUPT4H1, TMEM201, TNPO1, TSPYL1, UMPS, WDR36, ZNF138, ZNF540

Column: 1476-4598-11-71-S1.pdf-11-IFFO2
Genes (23): ACACA, BCORL1, CARD8, CD44, CPPED1, DCTN5, DMAC2, EHD1, EXOSC6, FIS1, FZD3, GOLGA7, HAUS6, HOMER1, IFFO2, LSM4, MAPKAP1, PFAS, PPP2R3A, PRXL2B, TNPO1, TPM4, ZNF670

Column: 1476-4598-11-71-S1.pdf-12-ITCH
Genes (27): ATAD3B, ATAD3C, BIVM, DFFA, DIS3L, DNAJC5, EIF1AD, ITCH, JUN, KBTBD4, KDM6B, LETM1, MAPKAP1, PARD6G, PHLDA1, PPP2R5E, PPP4R3A, PSMF1, RILPL2, RNF8, RPL7L1, SLC25A38, SLC38A7, SNU13, SRPRB, SUMF1, TRIM36

Column: 1476-4598-11-71-S1.pdf-13-DIO2
Genes (26): ABITRAM, AGMAT, AKAP8, BRMS1, CACTIN, CHSY1, CSNK1E, DLG1, DUS2, G3BP2, GOSR2, KCTD10, KLHL21, MAPK13, MEAF6, MSTO1, NME1, PITPNA, PPP2R3A, SOX7, SPOPL, SPRING1, TAF9B, TSN, TXNL4A, WWC2

Column: 1476-4598-11-71-S1.pdf-14-PAPD1
Genes (24): AP1S3, BIRC5, C21orf91, CARD19, CCNJ, CDC42SE2, CLN5, FBXW7, LAMB3, MAP4K4, MTMR9, MTPAP, NIPAL1, SIK3, SLC25A29, SLC38A7, STEEP1, TBC1D30, TCF20, TEX261, TXNDC5, XIAP, ZNF114, ZNF607

Column: 1476-4598-11-71-S1.pdf-15-TMEM194A
Genes (33): AAGAB, ARL17A, ARL17B, ARL5A, CCNJ, CERK, CYB5D1, EIF1AD, GUF1, IPPK, KCTD10, KDM6B, MECP2, NEMP1, PACS2, POLN, POLR3H, RC3H2, RCC1L, RER1, RNASEH2B, RO60, SEC14L2, SLC25A30, SLFN13, SNX6, TAOK2, TARDBP, TIMM10B, TPD52, USB1, YRDC, ZNF540

Column: 1476-4598-11-71-S1.pdf-16-C18orf45
Genes (32): ACER3, ANKRD39, C8orf33, CASP9, CLCC1, CRLS1, CYB561, DIS3, ENSA, GJA3, GPT2, IL6, IQCB1, KCNK5, KDM6B, LANCL2, MAP7D3, MCCC2, NR2C2AP, ONECUT2, OSGIN2, POMZP3, RAB40C, RBM8A, SLC35D4, SPECC1, SRSF1, TMEM185A, TSPAN14, UBN2, ULK4, ZBTB24

Column: 1476-4598-11-71-S1.pdf-17-CLCC1
Genes (21): ADARB1, CNTROB, CSRNP2, DHFR2, EMCN, LRRC14, LUC7L, NRG2, NT5E, ORAI2, OSBPL8, PAK1, POFUT1, POGLUT3, RASSF5, SAMD4B, SLC38A12, SZT2, TCF3, TEX19, TNRC6A

Column: 1476-4598-11-71-S1.pdf-18-RALGDS
Genes (19): ADCY7, ADPRHL1, ASRGL1, C1QTNF6, CCL5, DDX31, DESI2, EARS2, EIF3J, ENAH, PSMD9, PTPN18, RALGDS, SIK3, SLC29A1, SSX2IP, TAF1C, TBC1D13, TMEM68

Column: 1476-4598-11-71-S1.pdf-19-ENSG00000206412
Genes (25): AQR, CD276, CELSR1, CPSF2, DERL3, DGKD, DLK2, ENDOD1, GGA1, GOLGA8A, GOLGA8B, HDAC2, KCTD15, MATR3, MPHOSPH8, PKD1, PLPPR2, POU2F2, PTP4A3, RFX3, RREB1, SERPINB8, SPINDOC, VASN, ZNF136

Column: 1476-4598-11-71-S1.pdf-20-CYSLTR2
Genes (23): ABLIM2, ADGRV1, AGO4, AMER3, ARL17A, ARL17B, CALHM5, CTIF, DMRT2, GAPVD1, HEMK2, LEFTY2, MICOS10, MPPE1, PHYHIPL, POM121, SDK1, SHROOM2, SLC25A45, TRIM8, TTYH2, VWCE, ZNF805

Column: 1476-4598-11-71-S1.pdf-21-KLHDC10
Genes (16): ALPK3, CLEC4F, GABRA4, GAD2, HSPB8, IFT70A, MAP3K20, PTGER3, RASA4, SIGLEC8, SPSB4, TBL1X, TCF3, TNRC6A, TRIM38, ZNF688
